Paper: PMC3376644
Gene lists read by software from the paper's tables and supplementary files (Rummagene). Names were converted to human gene symbols, whatever the organism studied; row order is not kept.

Column: v1.xml-Table_1-Gene; v1.xml-Table_1-Other_names
Genes (11): CHRM3 ADGRL2 RXFP1 ADGRV1 GRM8 OPN5 CNR1 GRM3 OR8B8 OR8K1 OR1J2
